Paper: PMC12773759 (part 2 of 3)
Gene lists read by software from the paper's tables and supplementary files (Rummagene). Names were converted to human gene symbols, whatever the organism studied; row order is not kept.

Column: pnas.2524899122.sd02.xlsx-ABP_Pulldown_TNFa-Metadata_3
Genes (2069): THYN1, RPP40, AMZ2, NCDN, YTHDC2, H1-10, DNAJB6, DCAF5, MCRIP1, C1orf174, HMGB1, RPL13A, PRPF40A, HNRNPD, DSC1, LARP4B, ZC3HAV1, TKT, KLHDC10, DNAH6, MFAP1, PRC1, CHMP1A, PATZ1, NDUFS3, CSNK1E, MTREX, JAK1, HSD17B4, EEFSEC, MAGOH, EEF1D, NOLC1, RPLP1, TRA2B, ANAPC10, TMEM259, SFN, NVL, EIF2B4, RPL23, RPS13, LIG3, EEF1G, CCDC86, ELP1, SERPINB12, IFT56, TRMT6, RPL36AL, RING1, FKBP4, RPAP3, DONSON, TXLNG, CSTB, ALYREF, ZMAT2, DNAJC21, BACC1, HSPA9, TACO1, RBM15, SRSF9, NDUFS5, MRM2, CACHD1, AMFR, ZRANB1, HMGN5, EIF2A, LSM6, NKAPD1, DDA1, HERC4, DARS1, ATP5PO, COPS8, CPSF3, CHAF1B, GNL3L, RPL21, TPI1, TRIM27, ZRANB2, EIF5A, SNRPE, NOP10, DIABLO, SLC25A1, C2CD5, LYAR, RMP24, CDK2, RIOK1, EXOSC4, RBIS, UBE3A, ZNF22, NUP98, MCTS1, METTL16, MIOS, TRMT61A, SMOC1, RPS28, RRP15, PSMC2, TSLIG2, THOC5, FANCB, UBE2L3, GID8, WDR12, EEF2, EIF1, P4HB, POP4, TIMM13, GTPBP6, MRPL54, POLR1F, ENY2, AP2M1, SS18L2, ARMC8, TBL2, GEMIN8, MRPL53, YARS1, IMPDH2, RAB3GAP2, COA3, GATAD1, TAF9B, UBE2I, SNRNP70, TRIM28, DCUN1D3, STUB1, SEPTIN6, NGDN, STIP1, PRDX1, SSR4, AGK, XIAP, ZSWIM6, MORF4L2, CAPN1, RPL24, CDK1, TRMT10C, PRDX2, NXN, CS, NME2, ZC3H14, OLA1, DHRS2, MRPL43, ARRB2, CCAR2, NOL11, RPL27, PATL1, TRAP1, SRPK1, RLIM, RBBP4, HPRT1, AURKAIP1, TP53, GATAD2B, IDE, ORC6, PRPF8, CCT8, NBR1, PAIP1, TARBP2, TARDBP, ZC3H11A, COX6C, SPTBN1, VIRMA, CCDC149, ABHD10, USP5, FHIP2B, THOC3, POLR3D, MED15, PPA1, GTF2H3, ATXN2L, ARF4, PPP1CC, MRPL3, RAB15, EXOC3, CHTOP, A2M, DRAP1, PRKCSH, PPP2CB, SRPRA, MNAT1, SIAH1, ELP6, POLR2H, ARIH2, PHF10, EMG1, MTA2, GAPVD1, EXOSC9, TUBA1C, USP10, USP39, GTPBP8, C19orf47, HDAC6, EXD2, EWSR1, LSM4, RPS27L, ERH, CDC40, FGFR4, NIFK, SEPTIN7, TSNAX, CWC15, COPS7A, CCT2, GNL3, KPNB1, PPIA, TAB1, CCT3, MRRF, MRPL27, GPS1, SERF2, USP11, ATP5F1D, DYNC2I2, ADRM1, RPL18A, RPL35A, YTHDF2, DDX6, KRT71, RANGAP1, AP2A2, UGT8, PIH1D1, KBTBD6, H3-7, AP3S2, SUPV3L1, BLMH, TCP1, HIP1, UBE2D2, NDUFA8, SUPT6H, MCM4, UPF1, RBMX2, CHD4, SMARCC1, MCCC1, PSMD14, OTUD7B, CLP1, RPL10A, RPS21, WDR5, NEDD8, RPL28, RABEP1, SRSF4, LLPH, SLIT2, MINDY3, CCNT1, TRMT2A, EXOSC1, TXN, RBM41, CTCF, KRT81, EIF4E2, FUS, LSM1, YPEL5, TSR1, KLHDC4, ABCF1, PCGF3, SRPK2, CHLSN, ZFAND6, TRIP4, DCAF13, USP24, UBAC1, TCOF1, TUFM, MRPL24, PTCD3, ZNF326, NXF1, RAN, RPL22, TBP, URGCP, PYCR1, SRSF10, POLR1G, AIMP2, TSN, KCTD12, MAP1B, RBM4, PSPC1, RPL30, FKBP1A, KIF2A, ZNRD2, ELP3, CCDC47, ZNF346, RNF138, ANAPC16, DHX9, MRPL28, CKAP2, FUBP3, WDR48, PPP1R10, ASCC1, MRPL55, NDUFAF3, TAF15, PFDN6, KCTD2, SEC13, EIF4A1, OAT, RBM10, FARSB, VPS4A, CAPN15, C19orf53, PSMA3, SPRYD3, FABP5, EIF5, NOP16, TUSC1, RPS19, DCAF8, MTIF2, TRMT1L, ACIN1, ZNF598, NIPSNAP1, PSIP1, MRPS21, PNO1, CYCS, MTHFR, KPNA1, KRAS, NKAP, RPL7L1, RNF187, DMD, KCTD6, GTF2I, NFS1, PDCD2L, EAPP, SAP30BP, MCM6, RPS29, RPL10, ZFAND5, SMARCA5, FAM204A, SPATA2, AFG2B, MRFAP1, RNF135, YWHAG, EIF2AK2, RPS3, CDK11B, MRPL12, KPNA6, UIMC1, NPM1, KRR1, CHRAC1, PPP4C, MRPL19, XRCC6, ZNF706, MID2, PPIL1, SNU13, HEMK2, DIS3L, LRR1, PUS1, COPS6, DCTN2, EEF1B2, CIRBP, MAP7D1, PHB1, ABT1, PYCR2, CALU, LEO1, DLX5, EEF1E1, C1orf35, HMMR, MRM3, VCP, CORO1C, IMPACT, CALCOCO2, RPL27A, ELP5, UTP11, UBE2V1, ALKBH2, RSU1, TPP1, MAP7D3, HECTD3, GNB1, ACACA, ATP1A1, ALB, RNF114, ZNHIT6, GET3, ACTL6A, YBX1, EPB41, DCTN6, KPNA4, ACTBL2, ERAL1, COPE, WDR83, MKKS, NHERF2, THAP11, UBE2D3, SNRPD1, MRPL58, SLK, RUVBL1, SRP19, PTMA, MECP2, BTBD10, DCTN1, MRPS2, RNF34, RBBP7, MTIF3, CTTN, RPUSD4, HSPH1, CAD, RBM14, ATXN3, MT-CO2, RABGEF1, HELLS, UCHL3, WTAP, CMAS, PSMD7, ARHGAP10, TUBB4B, H1-2, SMC4, MYSM1, KEAP1, YBX3, NDUFAB1, NSUN4, TAMM41, MESD, SLU7, RPS17, GPI, KCTD17, CRKL, TRIM26, POLR1H, AFG2A, OTUD6B, CWC22, COPA, RPS10, GATAD2A, GCNT1, CCDC50, DHX40, FTH1, PBDC1, DENR, RANBP1, DDX46, CDKN2A, CHCHD3, OTUB1, ETF1, H2AC21, RARS1, UTP3, SRPRB, PABPN1, MKI67, TMPO, HUWE1, DAZAP1, MED23, XPNPEP3, CST6, MRPS24, CA2, KPNA7, TIMM44, CDC20, HOXB6, GDI2, CMSS1, UBR2, HNRNPH1, CALR, IFT20, ARHGEF2, GRN, SPATS2L, CSNK2B, MRE11, SIRT1, CEP55, FLG2, HNRNPR, MEAF6, MDC1, ABCD3, CDC16, GANAB, GPATCH4, HNRNPUL1, GNL2, EIF2B5, SPTAN1, LSG1, CLASRP, FBXW11, USP40, UTP18, CSNK1A1, METTL15, RCC1, MRPS26, SRSF3, MRPL23, UBE2A, ZNHIT3, REPS1, ZC4H2, LACTB, FSAF1, SRSF1, PTBP1, DHX15, ZZEF1, IWS1, ERCC2, RPSA, MRTO4, AP3M1, ATP5F1C, CDC42, LARP1, DHRS7B, RO60, MRPS7, SF3A2, CCDC134, THOC2, TOM1L2, RFC5, SAP30, USP7, PAF1, PJA2, EIF1B, POLR1D, BAG6, NOSIP, UBA1, VPS37A, CKB, ISOC2, SMARCA4, MYH9, PSMC4, RBM17, PDAP1, DDX55, ERI1, MCCC2, ADO, LTV1, MED27, DNAJC10, BABAM2, PTGES3, HTATSF1, ABRAXAS1, SLC25A13, PSMA4, RBM28, RFC4, DHX16, CDK7, RPL23A, SRP14, HADHB, LENG1, RPS23, DDX50, OTUD5, EIF5B, DCAF1, CETN2, CPNE4, RBM42, POLR2A, POLE3, CHCHD1, NSMCE2, PARD3, HEXIM1, ELL2, SMARCD1, RPL15, TBC1D15, SPTY2D1, DDX21, SMC2, MRPS12, TRIM11, TFIP11, RPL22L1, RCC2, MAPRE2, RBBP6, UQCC5, KHNYN, SBDS, RTCA, MRPS27, USP13, PCGF6, TECR, PLS3, CBX6, NUSAP1, PPIB, MTA3, SMC1A, EIF2S3, GTF2H1, AP3S1, ECD, CCNL2, FAM76B, POLR2E, MTHFSD, SSRP1, MRPS10, MATR3, RPL13, GID4, HSD17B12, MRPL14, FEN1, IQGAP1, GLYR1, MCM3, FRG1, RPS15, SSB, TRMT112, THOC6, IFT74, METTL17, MAIP1, COPB1, NOB1, TBC1D10B, NUP107, MARCKSL1, UBE2E1, EAF1, GYG1, FBXO45, POLR3A, PRDX4, TOX4, EIF3D, CKMT1B, YWHAH, PPP6R1, RPS9, RPA2, RPL26, RFC1, DDX28, SUB1, SNW1, PARP1, HMGB2, EXOSC10, MAP3K20, TRUB2, CUL9, RBCK1, RPL38, MRPL50, EIF4G1, PRORP, URB1, NR4A3, RPS2, LSM8, RBBP5, FCF1, ELOF1, PGK1, SRP54, CSTF2, GLUD1, MYH10, PUS7, MRPS18C, CHD1, DDX39B, DDX17, POLR2I, CENPQ, CENPM, CDC27, GPN1, FAM177A1, KRT10, DCAF10, CCDC6, FAAP100, LDHB, HSPA4L, LYRM4, RFC2, PARP2, SF3A3, EIF3K, GRWD1, SETD3, FIBP, HDAC2, KPNA3, PGRMC1, TLN1, MEX3B, RPL14, RIOK3, RPL36, HP1BP3, DTD1, MRPL44, BUD13, UNC119B, CPSF1, TRAF4, NOP56, ELL, MRPL34, ZNF689, ANAPC1, SNRPC, TFAM, LSM2, UFL1, AIDA, UQCRH, AHCYL1, DPM1, MPP3, PPIL3, TCAF1, TOP3B, HGS, AP3M2, ALDH18A1, CENPI, ANP32A, NEURL4, PSMA1, ARCN1, DCTPP1, MTHFD2, ZC2HC1A, SF3B2, WDR82, POP1, PSMD10, PSMD3, RMND5A, RPL11, HSPD1, PARK7, RPS3A, GEMIN5, FTO, BTF3L4, ASCC3, PDIA6, VDAC1, GYS1, RPP38, LRPAP1, TOE1, TNPO1, NUCLEOLIN, PRPSAP2, GRSF1, CHFR, SLC25A4, PSMD6, NT5DC2, RRP7A, CLNS1A, HNRNPLL, ZNF24, CLTC, CUL1, GUF1, RPS12, TAF8, KHDRBS1, MTDH, JMJD6, AIMP1, AAMP, NUP160, PRKACA, NCBP2, CSE1L, MRPS18B, PSMF1, NDEL1, RPS25, DIMT1, EXOC4, EIF3C, CTR9, DDB1, POLR2G, SNRNP40, DNAJC11, SRSF7, CYC1, GTF2E1, EDF1, DDX52, RPL32, PRPF19, LSM3, LONRF2, ISG20L2, DHX57, OBSL1, GTF2H5, USP16, FTL, ZNF281, SRRM2, FUBP1, COPS5, DDOST, RNF166, PRKCI, STOML2, SEPTIN8, RPL35, SARS2, MCM7, UHRF1, MRPS9, PABPC4, MRM1, PELO, RIOX2, RSBN1L, MRPL18, POP5, ZCCHC8, RNF126, RPS7, XRCC5, COPS3, PA2G4, ATP5PD, RBMX, PHC2, EIF2D, TRIM25, SRRM1, CYLD, NKTR, IGF2BP2, ZNF512B, RPL4, PSMC1, TFB1M, RCN2, KHSRP, SHMT2, USP14, HCFC1, RPL19, SLC25A22, MRPL45, SND1, SNF8, SLIRP, RPS24, NHP2, MRPL57, UBAP2L, MYCBP, PCBP2, MYO6, RCL1, UBE2O, HSPA5, RBM8A, YBEY, PFN1, MORF4L1, HERC2, NMNAT1, DDX27, USP48, CCDC102B, SLC25A5, YAF2, AAGAB, DNTTIP2, UBR1, MRPL13, PCMT1, ARHGAP19, NDUFS7, CPSF4, RPAP2, ACTR10, CCDC59, RRS1, EIF2B3, DNAJB2, PSME3, SMAD3, DDRGK1, GIGYF2, TPM3, MBD3, DDX24, SNRPD2, DLG3, RRP1, PRPF4, NXT1, RNF168, RPL3, GKAP1, PELP1, HSPA8, PSMD8, EIF6, TSLIG3B, PNN, FIZ1, STAU2, CDK5RAP3, DTX3L, RRP8, RTF1, EIF3A, GNPAT, THOC1, EIF4A3, HMGB3, ISCA2, PPAN, PRKAR2A, STAM, RBM25, DAXX, MTMR4, HLTF, NUP43, SREK1IP1, RFWD3, LSM7, AFF4, MSI1, CSNK2A2, SNRPD3, PRDX3, BSG, ASCC2, BAIAP2L1, AP3B1, SMARCB1, RALY, MIB1, NOL7, ZCCHC3, APOBEC3C, DKC1, GPATCH8, MRPS18A, MKLN1, ESS2, RTRAF, SRP68, UBTD1, RPS20, DGCR8, PRPF31, RPS18, ZNF48, RPS19BP1, MSI2, METAP1, MED4, WDR33, CDK18, PSMB5, RPS27, RPL17, RPP25L, NOP53, CFI, AHSA1, IPO7, MYCBP2, COA5, EFTUD2, LARS1, XPO1, QARS1, GPKOW, RAB11FIP2, ADAR, CDC42EP1, SF3A1, SIN3A, HDLBP, RBM4B, VDAC2, ZC3H8, EPB41L5, SRFBP1, UBTF, MARCKS, KARS1, RACK1, HTRA2, DTX2, WBP11, TRIP12, SFPQ, PLAA, KRT5, RPS11, ESF1, G3BP1, PSMD1, EIF2S2, PIN4, CDK9, RTCB, XRN2, AK5, STAM2, REXO4, MTA1, SRSF8, ERLIN2, BAIAP2, MRPS11, MELK, SNRPF, LSM14A, TRIM32, LSM12, UPF2, CUL3, MRPS17, RPF2, MED10, POLR2C, IFT22, CHMP4B, RPLP2, SEPTIN2, ADAMTS1, AAR2, IPO4, STRAP, EIF3I, CHID1, NUB1, GTF2E2, POLE2, PRPS1, TSSC4, BCCIP, ACTG1, POLDIP3, PLRG1, GTF2F2, BABAM1, NAA10, RNF123, HACD3, UTP23, CNBP, IMP3, NUDT21, TRIM5, EIF2S1, SHOC2, KLF16, DHX37, USP32, MMS19, FTSJ1, MLLT1, PHF8, MCAT, CTPS1, RPS6, TSR3, DHX30, UBR4, PKM, NSA2, FKBP3, TSG101, ILF3, TNFAIP3, EBNA1BP2, STRBP, RDX, PDIA3, SARNP, FAM50A, TAX1BP1, ZIC2, LIN28B, PSMA5, HNRNPC, CCDC8, CXXC1, CDK2AP1, UBR5, FMR1, GEMIN4, WDR26, SRP9, RPL8, MDH2, ELAVL1, NARS2, PHGDH, RPA1, RNF25, ZCCHC17, C8orf33, SBSN, DNAJC8, CSNK2A1, SF3B5, BCKDK, CACYBP, CFAP20, RRBP1, IQCB1, RAD18, DCTN4, MRPL37, SLC2A2, HNRNPA0, EIF3H, RBMS1, AP2B1, NMT1, SPATS2, MEPCE, ACTB, SLX9, KNOP1, MRPL38, POLR1C, DYNLRB1, EXOC1, DDX3X, EXOSC7, MARS1, EIF3L, PHAX, UQCR10, UFD1, KLHDC3, SHARPIN, PCCB, NUP155, NPLOC4, GSTT4, WFIKKN2, MAPK1, EIF3E, DLAT, HMGA1, NTPCR, HDAC1, SLC4A1AP, ZSCAN26, GOLGA2, NUDCD1, NUP85, PSMA2, TIPE1, USP9Y, RPP14, SHQ1, LARP4, SNRPB2, ALDOA, SERBP1, PPIL4, PRRC2A, ZNRF2, SKIC8, EIF3J, RNF181, CAPRIN1, GAPDH, MRPL11, MED30, PPM1G, DDX18, RPS27A, PSMB1, MRPL15, MRPL32, AIFM1, RRP9, SAP18, ZC3H15, THUMPD1, USP47, MACROH2A1, SUPT16H, ZNF768, GLIPR2, RAE1, SNRNP200, RPL5, SET, MRPL4, RPL37A, APPL1, RNF216, NDUFB4, SART3, MDK, HNRNPK, JUP, LETM1, NUFIP1, HSD17B10, SEPTIN11, SP2, WDR6, CNTNAP4, HSP90B1, NOP58, EMD, PRMT1, MRPS31, MAGED1, SDF2L1, PRP4K, CGGBP1, RUVBL2, RNF10, PRKDC, NOL12, ATP5MF, C1QBP, GTF3C5, VIM, BRD2, YWHAE, RWDD4, ATP5F1A, RCHY1, MRPL40, EIF2B1, ISY1, DUT, PPP2CA, ZCCHC10, SMN2, PCNA, PPP6C, KBTBD7, TCF25, TRAFD1, SPIN1, NAT10, PTRH1, DMAP1, MRPL1, CPVL, TRIM3, FAR1, RPL7A, NSUN3, PRR3, HNRNPU, MRPS22, CANX, TOLLIP, PSMB3, VPS36, INTS3, ADRA2C, NACA, MAEA, SYNCRIP, ACLY, MAP4, NGRN, UBL4A, RAD50, PRPF3, ERCC3, HECTD1, EPB41L2, MOGS, EPRS1, EXOSC8, DCD, VDAC3, OTUB2, NUP133, GPX4, STAU1, MCM2, PCGF5, KRI1, NAA40, MRPS33, FANCL, ADNP, ARL14EP, NDUFV2, ASF1A, MRPS6, EPS15L1, HOXB9, CHD9, ATAD3A, SNX9, ZNF668, COPG1, MRPL35, MRPL41, MAPK3, C11orf98, AHCY, RANBP9, FBXW8, UCHL5, USP4, UBE3C, BYSL, RRP36, RP9, FAM133B, DCTN3, AKAP8L, PHF6, ABRAXAS2, RPS4X, ITCH, LRRC47, HSPA14, TRAF2, CIAO1, DNAJC9, CISD3, SQSTM1, ANAPC5, PRRC2C, RNF31, MRPL48, POLR2L, UTP4, CHERP, VPS25, HMGN1, ANAPC7, ANKRD13A, CUL5, UTP14A, BMI1, BRCC3, SLBP, CAAP1, RSBN1, HNRNPM, SLC25A10, HSP90AB1, MIB2, DTWD2, PPP2R1A, EIF3B, NDUFA9, PSMB7, FBRS, BRIX1, KLHL42, PLCL2, CKAP4, TUT1, TIMELESS, PSMD12, BRAP, CCT6A, CCT7, G3BP2, WDR75, GTPBP1, NUFIP2, RPS16, LANCL2, RPL31, NSD2, EEF1A2, BCOR, SDCBP, ANXA2, CWC25, ZNF593, U2AF2, QKI, RPL36A, MPHOSPH6, HNRNPF, CAPZA1, LTF, ENO1, TRPT1, EXOG, SEH1L, GTPBP4, NTHL1, CBX2, ACTR1B, CCDC12, SEPTIN9, DDX47, PRPF38A, HNRNPA1, PPIE, PKN2, RAB3GAP1, CUL4B, METTL13, CINP, MRPL33, GTF3C2, MRPL47, PYM1, COPS4, ACTR1A, RPP25, PES1, ANGEL2, CHMP2B, EPS15, COX16, UGGT1, SQOR, POLR1A, MAD2L1, TUBA4B, RNF2, CAND1, STEEP1, MRPS14, WDR11, ZC3H18, RRP1B, DIP2A, PIP4K2B, SLC25A6, MTMR14, SMARCE1, H1-4, RAD23B, SPOUT1, WDR3, RPL7, TOP1, CCNK, NPFFR2, THOC7, ECT2, MAGOHB, POLR3H, SURF2, WRNIP1, SNRPA, GTF2B, KRT9, ZCCHC9, PIP4K2A, FOXC1, USP34, NOA1, FBXO28, NUDC, SLC25A3, HEATR1, SRRT, BAP1, PRKRA, NSUN2, TBL1XR1, UCHL1, CEP170, NIP7, MPG, WDR18, DNAJB11, TXNL4A, CDC5L, PARN, NCBP3, TBL3, UBAP1, ELOB, EIF4G2, LTN1, SEPTIN10, KIFC1, DUSP11, MSN, CCT5, ZNF512, PAWR, KLHL21, NIPSNAP2, SF3B6, CRIPT, RAD23A, CFL1, YWHAB, PSMA7, ACOT9, PC, PSMA6, CCDC9, RSRC1, BCLAF1, UHRF2, DPY30, RSL24D1, MISFA, PPP6R2, RRP12, NSUN5, ANAPC4, FBLL1, U2SURP, R3HCC1, PHF5A, WRAP53, NUDT5, PURB, DAP3, AP2A1, HNRNPL, SMNDC1, CWC27, MRPL9, CDC23, RNF14, CENPV, KRT14, SEPTIN3, RPS8, RANBP10, UBOX5, ATP5MK, TCERG1, WDR77, SRP72, FXR2, NKRF, ZNF146, PHB2, WDR36, RPS15A, ANKRD52, NOP9, SHCBP1, MRPS35, ELP2, ZGPAT, HNRNPA3, UTP15, RPL18, HERC3, POLR1B, HERC1, PSMD11, COIL, ANKRD28, PUF60, CUEDC1, RPN1, RPUSD3, NCBP1, PRDM10, MRPL2, RSL1D1, UBXN1, ERCC1, SART1, ZNF207, FAM76A, MLLT3, NOP14, MRPL46, CENPB, SKP1, IKBIP, NUP37, SMU1, PSMC5, MAP3K7, THRAP3, TUBB6, FMC1, SACK1D, PPP2R2A, KIN, TPM1, RPA3, IK, GTF2F1, MRPL42, AEBP2, SLX4IP, TPX2, MRPL20, KPNA2, ZNF629, MAP7, P4HA1, EZR, CLK2, COPS7B, PNISR, ATAD3B, COPS2, COPZ1, UBE2S, RRN3, OTUD4, PQBP1, ATP5F1B, CCDC124, PPP1R12A, API5, DNAJC19, SF1, FAF2, MRPS25, FEM1B, EIF1AX, EIF2B2, PPIH, LRRC59, RPL26L1, PSMB2, GAR1, CBX3, BUD23, RNF185, CAPZB, MYL6, CTNND1, PABPC1, DNAJA1, BAG2, KCMF1, LDHA, RNPS1, PGAM5, MAZ, CDC7, PDCD2, ZC3H4, APTX, TIPRL, SLC27A4, KLHL22, DDX56, SLC16A1, BUD31, RIOK2, PTBP2, SERPINC1, PSMB4, PPP1CB, CHD8, COPB2, MRPL49, MID1, MRPS28, GTF3C4, MED14, WDR43, POLR2B, MRPS15, UBXN7, HSPA4, TRIR, USP37, SURF6, EXOSC5, DDX5, TOMM20, SF3B4, RNF5, PSMD2, LSM14B, PPP6R3, ABCF2, RBM19, LARP7, CCDC97, OTUD3, RNF115, TRUB1, CDC73, GTF2H4, EIF3G, RPP30, NPM3, TXNL1, ACBD6, USP19, DDX20, RPL12, YME1L1, MRPL21, PSMD13, HOXA5, PIP5K1A, CAPZA2, MAGED4B, USP25, N4BP1, PTPN13, GUCD1, TIMM8A, PSME4, RBM34, PDE12, RALA, MRPS23, CBX4, IRS4, FHIP2A, HEATR3, DDX1, PAXBP1, NAF1, APEX1, RBM3, AGTPBP1, DNAH7, NONO, SOD1, FAM32A, TSR2, MRPS16, TUBA1B, BCAS2, C17orf75, MRPS5, KRT1, NOP2, PSMD4, CNP, MRPL30, DDX49, PDIA5, SRSF6, RNF220, PWP2, ZCRB1, CIAO2B, IFT27, HADHA, SNX18, ELOA, TRIM41, USP15, ELOC, PSMB6, CCDC137, DYNLL1, RPL6, GRIPAP1, HNRNPDL, CD2BP2, TIMM8B, METAP2, AFF1, BOLA2B, HSPE1, DCUN1D1, MTPAP, PCBP1, RPLP0, MRPL10, KRT2, POLR3F, DMKN, CBX8, NOPCHAP1, CCT4, TUBG1, SF3B1, TMEM33, H2BC26, IPO5, DCAF7, EIF3F, RPL34, PCGF1, SYF2, COXFA4, DEK, PSMC6, FXR1, CENPU, YTHDF1, AP3D1, PAICS, ZNF787, GLRX3, DSP, FAU, FBL, H4C16, PLD3, MRPL39, RNF41, DNAJA2, FTSJ3, CPSF2, ZUP1, RBX1, CUL7, NMT2, PPIL2, RBFA, RBM7, NOC4L, MRPL22, XRCC1, EXOSC6, PMPCB, GART, BUB3, RYBP, MRPL16, EIF4E, MRPS34, SPRTN, PWP1, LSM5, MKRN2, MCM5, POLR2F, SGF29, MIF, MARCHF5, MPHOSPH10, PRCC, PPP1CA, ANKIB1, IGF2BP1, MED20, CDKN2AIP, EIF3M, NAP1L1, MARK2, UTRN, SSBP1, ARIH1, EXOSC3, DDX41, TCEANC2, DDX54, GEMIN2, TRAF6, CENPK, POLR2K, PRKAR1A, TUBB, ECI2, YY1, AFDN, UBE2G2, GTPBP10, TDP2, RPL29, BTF3, ZFR, CENPH, MRPL17, RBM22, ALKBH5, SELENOH, HNRNPA2B1, NOL6, DRG1, RPS14, NUMB, RPS26, SCO2, HBS1L, H1-0, RPS5, RFC3, EXOSC2, IQGAP2, POLR1E, TRA2A, NUP42, GTF3C1, PRPF6, HNRNPAB, SRM, ECH1, USP9X, PIP4K2C, PAK1IP1, LRPPRC, SLC25A11, POP7, CUL2, ELAC2, PFDN2, CDCA8, HDGFL2, NBN, MICALL1, DHX29, TRIO, PNPT1, RPP21, COPG2, MANF, PGAM1, GADD45GIP1, ASF1B, DDX51, ACTN4, TMA16, DECR1, SUDS3, TOM1, ACTN1, PRMT5, TSLIG3A, NF2, C1D, RAI14, SRSF5, VAPA, PSMC3, YWHAZ, PINX1, PCGF2, HSP90AA1, WDR74, MTHFD1, NFX1, SF3B3, BIRC2, YWHAQ, PDK3, YTHDF3, EPB41L3, INIP, CSDE1, MRGBP, PRDX6, DNAJA3, UPF3B, DDX23, FASN, IGF2BP3, MYL6B, KCTD5, TMCO1, ILF2, H1-3, RABEP2, IARS1, SNRPA1, TXLNA, CDC123, CCT6B, CNOT9, UBE2N, CDC26, PRADC1

Column: pnas.2524899122.sd02.xlsx-ABP_Pulldown_MS_TNFa_Filtered-TNFa_treated
Genes (56): HECTD3, TRAF2, MIB2, PCGF2, TRIM41, CUL9, MEX3B, RBCK1, RNF31, RBBP6, RNF34, HSPA1A, CYLD, IKBIP, LTN1, STUB1, TRIM27, AMFR, GPX4, CHFR, UBR1, HERC1, TRIM32, RNF187, RNF2, RNF181, RNF168, RNF5, TNFAIP3, UHRF2, PPIL3, PCGF6, AFF4, ITCH, DTX3L, ZNRF2, SIAH1, SPATA2, TRAF4, MAEA, MID2, HERC3, SMAD3, SHARPIN, BIRC2, TIPE1, PCGF5, UBE3C, VCP, RNF14, TRIM25, TRAF6, RNF185, RNF216, DTX2, TRIM3

Column: pnas.2524899122.sd02.xlsx-ABP_Pulldown_MS_TNFa_Filtered-UBE2D3_ABP
Genes (56): OBI1, TRIM27, DTX3L, RNF25, RNF5, RING1, ARIH1, MID1, ANKIB1, TRIP12, RLIM, RNF220, RNF135, RNF123, UHRF1, RNF126, PPIL2, HERC2, AMFR, RNF138, UBE3A, AFF4, NOSIP, BRAP, PRPF19, RNF181, ZNF598, TRIM25, HLTF, HUWE1, TOPORS, MKRN2, RNF2, MPG, RNF14, RBCK1, UHRF2, RAD18, TRIM28, MARCHF5, TRIM11, TRAF6, ARIH2, RCHY1, RNF31, RNF114, UBOX5, BIRC2, NFX1, UBR5, HECTD1, XIAP, TRIM26, BMI1, TRIM32, UBR4

Column: pnas.2524899122.sd02.xlsx-ABP_Pulldown_MS_TNFa_Filtered-D3LU-2_ABP
Genes (54): FCHO1, BCL11B, HECTD3, YTHDF2, AMFR, FBXO45, SHARPIN, PCGF5, TRIM32, RNF14, ERLIN1, DPYD, CFAP53, LETM1, RBCK1, CANX, RNF5, SIAH1, RNF168, TNFAIP3, TRIM41, FMR1, LTN1, RNF185, MIB2, CS, OBI1, RAE1, RRAGB, PCGF6, MAEA, PRKDC, RNF25, TRAF6, CUL9, RNF126, RBBP6, ERLIN2, UHRF2, TRIM11, RNF31, CYLD, HERC1, BIRC2, RNF2, TRAF4, DTX3L, TMEM259, MID2, VCP, RNF187, AFF4, NSMCE4A, ATP1A1
